Paper: PMC11550084
Source: Rummagene, which extracts columns of genes from supplementary tables. Genes are given as human symbols even where the study used another organism, and not in the table's order.

Column: main.nxml-Table_1-Gene
Genes (8): GAPDH IL10 IL17A IL22 IL4 IL6 MUC2 TJP1
